Paper: PMC9331589
Source: Rummagene, which extracts columns of genes from supplementary tables. Genes are given as human symbols even where the study used another organism, and not in the table's order.

Column: 12863_2022_1075_MOESM3_ESM.xlsx-category_1-Unnamed_3
Caption: by a TR, of which in 2991 genes those TRs were human-specific (Additional Tables **3**)  Additional file 3 Additional Table 3. The list of all human genes and their Ensembl gene ID, which contained human-specific TRs in their TIS-flanking sequence for TR categories 1, 2, 3, and 4
Genes (2194): A1BG A2ML1 AAAS ABCB11 ABCC10 ABCF1 ABHD14A-ACY1 ABHD3 ABHD4 ABI3BP ACAD10 ACOT2 ACP6 ACSL6 ACSM2B ACTMAP ACTR3C ADA2 ADAD2 ADAM22 ADAM28 ADAMTS17 ADAMTSL1 ADAP1 ADAP2 ADCY3 ADGB ADGRD2 ADGRE3 ADGRG6 ADNP ADSS1 AEBP2 AFDN AFG2B AFTPH AGAP4 AGAP5 AGER AGFG1 AGFG2 AGTRAP AHR AHRR AIFM1 AIG1 AK5 AK9 AKAP7 AKIP1 AKIRIN1 AKNA AKR1B10 AKR7A3 ALAS2 ALDH3B1 ALG13 ALG8 ALKAL2 ALOX12B AMFR AMN AMOT ANGPTL8 ANKHD1 ANKHD1-EIF4EBP3 ANKMY1 ANKRD11 ANKRD17 ANKRD20A1 ANKRD26 ANKRD36B ANKRD40CL ANKRD44 ANKRD54 ANKS1B ANOS1 ANXA11 AOPEP AP1B1 AP1M1 AP2A2 AP3M2 APEX1 APLP1 APOO APP APTX AQP1 AQP12A AQP12B AQP7 ARHGAP28 ARHGAP33 ARHGAP4 ARHGAP42 ARHGAP6 ARHGAP8 ARHGEF18 ARID3B ARID4A ARID4B ARL13A ARL16 ARMC5 ARPIN-AP3S2 ARSI AS3MT ASAH2B ASB18 ASB9 ASGR1 ASIC1 ASIC3 ASPSCR1 ASRGL1 ASXL1 ATAD2 ATF3 ATF5 ATF7 ATF7-NPFF ATF7IP2 ATG13 ATG2A ATG3 ATOX1 ATP13A4 ATP5F1A ATP5MF-PTCD1 ATP5MGL ATP5PO ATP6V0A1 ATP6V0B ATP8A2 ATXN10 ATXN2 AURKC AUTS2 AXDND1 AXL BACC1 BAG6 BAP1 BATF2 BAZ2A BBS1 BBX BCAP29 BCKDHA BCL2L10 BCLAF3 BCORL1 BDH1 BECN1 BEST1 BEST2 BLOC1S1 BLOC1S5 BLTP1 BMP4 BMP8A BNIP2 BOD1 BOD1L1 BPI BPNT1 BPY2 BPY2B BPY2C BRAF BRCA1 BRD2 BRD3OS BRME1 BRMS1 BST1 BTBD2 BTD BTF3 BTN2A1 BTN3A2 BUD23 C10orf67 C11orf65 C11orf91 C11orf98 C12orf42 C12orf71 C16orf82 C16orf86 C19orf12 C19orf38 C19orf47 C19orf84 C1RL C1orf105 C1orf116 C1orf122 C1orf167 C1orf185 C1orf198 C1orf226 C20orf141 C20orf173 C20orf203 C21orf140 C21orf58 C22orf15 C2CD2 C2CD5 C2orf81 C3 C3orf62 C4A C4B C4B_2 C6orf136 C6orf52 C8orf44-SGK3 C8orf58 C8orf82 CA11 CA4 CAAP1 CABLES2 CABYR CACNA1A CACNA1F CACNA1G CACNB4 CAD CAGE1 CALB2 CALHM4 CAMK1D CAMK2D CANX CAPN7 CAPNS2 CAPS2 CASP8 CATSPER2 CBFB CBL CBR4 CBS CBX3 CC2D2B CCAR1 CCBE1 CCDC110 CCDC136 CCDC169-SOHLH2 CCDC18 CCDC25 CCDC33 CCDC38 CCDC63 CCDC68 CCDC91 CCER2 CCHCR1 CCL14 CCL3L3 CCL4L2 CCNI CCSER1 CCT3 CD163L1 CD1B CD1D CD1E CD200 CD226 CD37 CD44 CD46 CD55 CD58 CD8B2 CDC123 CDCA2 CDH11 CDH23 CDHR3 CDHR4 CDK11A CDK13 CDK16 CDK5RAP1 CEACAM1 CEACAM21 CEACAM5 CELF4 CELF6 CEND1 CEP170 CEP295NL CEP55 CEP57L1 CEP76 CERCAM CERS5 CERT1 CES4A CFAP210 CFAP298 CFAP298-TCP10L CFAP46 CFAP47 CFAP61 CFAP92 CFB CFHR1 CGB1 CGB2 CGB3 CGB5 CGB7 CGB8 CHADL CHAF1A CHCT1 CHD2 CHD3 CHD5 CHI3L1 CHL1 CHLSN CHMP2B CHMP4A CHMP6 CHN1 CHN2 CHRDL2 CHRNA6 CHRNA7 CHRNB3 CHST11 CHST5 CIAO2B CIB1 CIBAR1 CIMIP6 CIROP CIROZ CIZ1 CKB CKLF-CMTM1 CLCC1 CLEC10A CLEC18A CLEC20A CLEC2D CLEC4A CLEC4C CLIP2 CLMB CLN3 CLN5 CNBD1 CNBD2 CNGB3 CNOT3 CNOT8 CNTNAP3B CNTRL CNTROB COA8 COG5 COL3A1 COL4A2 COL4A5 COL7A1 COMMD1 COMMD3 COMMD3-BMI1 COMP COP1 COPA COPB2 COPRS COPS9 COQ10A COQ5 COQ9 CORO1A CORO7 CORO7-PAM16 CPAMD8 CPAP CPD CPE CPED1 CPNE7 CRACR2A CREB5 CRELD1 CRIM1 CRIPT CROCC CSAG1 CSAG2 CSAG3 CSH1 CSH2 CSHL1 CSNK1E CSNK1G1 CT45A1 CT45A2 CT45A3 CT45A5 CT45A6 CT45A7 CT45A8 CT45A9 CTAG1A CTAG1B CTC1 CTCF CTDSPL CTH CTNND1 CTRB1 CTRB2 CTSC CTSF CTSK CUBN CUEDC1 CYBC1 CYP11B1 CYP26B1 CYP2D7 CYP2F1 CYP3A7 CYP3A7-CYP3A51P CYP4A11 CYP4F12 CYP4F2 CYTH1 CYTIP DAB2IP DACH2 DACT2 DAO DAXX DBNL DCAF13 DCAF15 DCN DCTN2 DDI2 DDX19A DDX3X DDX42 DDX59 DECR1 DEFB106B DEFB130A DEFB130B DEFB135 DENND4C DEPDC4 DGCR6 DGKD DGKQ DHFR DHPS DHRS11 DHRS2 DHRS4L2 DHRS7B DHRS7C DHRSX DHX57 DIP2C DIS3L2 DISP1 DKKL1 DLGAP2 DMPK DNAAF1 DNAAF11 DNAAF3 DNAH12 DNAI1 DNAI4 DNAJA4 DNAJB12 DNAJC25-GNG10 DNAJC7 DNASE1 DOC2A DOK2 DOK5 DOK6 DPAGT1 DPEP2 DPH1 DPH6 DPP3 DPP9 DPYS DPYSL4 DRC7 DRC8 DUS4L-BCAP29 DUSP15 DUSP6 DYRK4 DZIP1L EAPP ECHDC3 EDC4 EEF1AKMT3 EEF1D EEF1E1 EEF2 EFCAB12 EFCAB5 EFEMP1 EFHC1 EGLN1 EHBP1 EHMT2 EID3 EIF3E EIF3H EIF3K EIF3L EIF4A1 EIF4A3 EIF4E1B EIF5AL1 ELMO1 ELOB ELP4 EMC7 EMCN EMID1 ENAH ENO1 ENOSF1 ENTREP1 EOGT EOLA1 EOLA2 EPB41L1 EPB41L4B EPCIP EPHA6 EPHA8 EPM2AIP1 EPPIN EPPIN-WFDC6 EPS15L1 EPSTI1 ERC1 ERFE ERV3-1 ERVK3-1 ERVW-1 ESCO1 ESPNL ETNK2 EVI5L EVPLL EXOSC4 EXOSC5 EXTL3 F8A1 F8A2 F8A3 FADS3 FAIM2 FAM133B FAM149B1 FAM193B FAM194C FAM227B FAM228A FAM229A FAM234A FAM236A FAM236B FAM236C FAM236D FAM241B FAM47E FAM47E-STBD1 FAM53C FAM76B FAM86B1 FAM86B2 FAM90A1 FAM90A10 FAM90A14 FAM90A22 FAM90A23 FAM90A7 FAM90A8 FAM90A9 FAM9C FANCM FARP1 FAT1 FBXL16 FBXL19 FBXL6 FBXL7 FBXO24 FBXW10B FCGR3B FCHSD1 FDFT1 FDPS FDX2 FEM1B FERMT1 FERMT2 FETUB FEZ2 FGF7 FGG FHAD1 FICD FIMP1 FIP1L1 FKBP11 FKBP1A FKBP1C FKBP4 FKBP8 FLACC1 FLG FLG2 FLT3LG FLYWCH1 FMNL3 FMR1 FN3K FOLR3 FOS FOXK1 FOXN4 FOXO3B FOXP1 FOXP4 FRAS1 FRG2 FRG2B FRMD4A FRY FRYL FSTL3 FXYD6-FXYD2 GABARAPL1 GABRB2 GADD45B GALK1 GALNT8 GANAB GARRE1 GARS1 GATAD2B GCA GCHFR GDA GDF11 GDPD3 GEN1 GET1-SH3BGR GFPT2 GGPS1 GIMAP5 GIPR GJA5 GLCE GLMN GLMP GLRX5 GLYR1 GM2A GNAL GNAS GNL2 GNLY GOLGA2 GOLGA6A GOLGA6B GOLGA6C GOLGA6D GOLGA6L1 GOLGA6L2 GOLGA6L22 GOLGA6L4 GOLGA6L6 GOLGA6L7 GOLGA8A GOLGA8B GOLGA8F GOLGA8H GOLGA8J GOLGA8K GOLGA8M GOLGA8N GOLGA8O GOLGA8Q GOLGA8R GOLGA8T GOSR2 GOT1L1 GPHRA GPM6B GPN3 GPR108 GPR42 GPSM2 GPX3 GRAMD1C GRAMD2A GREM1 GRINA GRIPAP1 GRM4 GRM5 GRP GRWD1 GSDME GSE1 GSK3A GSTA5 GSTM2 GSTT1 GSTT2 GSTT2B GTF2A1L GTF2H2C GTF2H2C_2 GTF3C2 GTF3C3 GYPB GYPE H2AC15 H2AC16 H2AC19 H2BW2 H3C1 H3C4 H3C6 H3Y1 H3Y2 H4C6 HACD2 HAGH HAGHL HAP1 HBA1 HBA2 HBP1 HBS1L HCFC1R1 HCN2 HDAC4 HDAC8 HDGFL2 HECTD1 HECTD2 HELZ2 HEMK2 HERC6 HES7 HGS HIBCH HID1 HLA-B HLA-C HLA-DMA HLA-DMB HLA-DPB1 HLA-DRB1 HLA-DRB3 HLA-DRB4 HLA-F HMCN2 HMG20A HMGN1 HMSD HNRNPA1L3 HNRNPA3 HNRNPD HNRNPL HOXB8 HPR HRC HS1BP3 HS6ST2 HSF4 HSFX1 HSFX2 HSPB7 HSPD1 HSPG2 HTR3B HTR3D HUS1B HYCC1 HYI IARS1 ICAM3 ICOSLG IDH3G IDI1 IFFO2 IFI16 IFI27L1 IFITM10 IFNAR2 IFNGR1 IFNL3 IGHMBP2 IGLL1 IGSF1 IK IL11 IL15RA IL2RG IL32 IL33R ILKAP INAFM1 INF2 ING3 INO80B INPP5K INSL3 INTS12 INTS7 IQCJ-SCHIP1 IQCK IQSEC2 IRAK1BP1 ITGA2B ITGAV ITGB3 ITPR1 ITPRID2 ITSN1 JHY JMJD4 JUND KANK1 KANSL1 KARS1 KAT6A KCNA2 KCNC1 KCNH1 KCNK10 KCNQ2 KCNT1 KCP KCTD13 KCTD19 KDM1A KDM1B KHSRP KIAA0513 KIAA0586 KIAA0930 KIAA1191 KIAA1217 KIAA1614 KIDINS220 KIF12 KIF13B KIF16B KIF1A KIF27 KIF5A KIR2DL2 KIR2DS2 KIR2DS4 KIR3DL3 KIRREL1 KLC1 KLHDC4 KLHL14 KLHL17 KLHL35 KLK11 KLRC4 KMT2A KNOP1 KNSTRN KRABD1 KRABD2 KRT10 KRT23 KRT31 KRT73 KRT8 KRTAP10-1 KRTAP10-10 KRTAP10-12 KRTAP10-3 KRTAP2-1 KRTAP2-2 KRTAP2-3 KRTAP2-4 KRTAP3-2 KRTAP4-6 KRTAP5-1 KRTAP5-2 KRTCAP3 KTN1 KYNU L3MBTL1 LANCL1 LARGE2 LAS1L LATS1 LCAT LCE2D LCE4A LCN10 LDLRAD4 LEKR1 LGALS7B LGALS9 LHCGR LILRA1 LILRA3 LILRB1 LILRB2 LINS1 LIX1 LLGL2 LMAN1L LMBR1L LMF1 LMNA LMNTD1 LOC102723451 LOC102723475 LOC102724023 LOC102724594 LOC102724652 LOC107983987 LONRF1 LOXL2 LPA LPP LRBA LRCH3 LRP1 LRP12 LRRC37A LRRC37A2 LRRC37A3 LRRC37B LRRC49 LRRIQ3 LSAMP LSG1 LSS LST1 LTBP2 LY6G6C LYRM1 LZIC MAGEA2 MAGEA2B MAGEA3 MAGEA6 MAGEA9B MAGEB17 MAGEC1 MALRD1 MAN2A2 MANEAL MAP1LC3B2 MAP3K11 MARCHF7 MARS1 MARVELD3 MAST1 MATN2 MATR3 MAU2 MAZ MBNL1 MCAT MCU MDC1 MDGA2 MED16 MED26 MEGF11 MEP1B METTL13 METTL17 METTL21C METTL22 METTL2A METTL2B METTL3 MFAP3L MFSD12 MGA MIA2 MIA3 MIB2 MICA MICAL2 MICAL3 MICALL1 MICB MICOS10 MIX23 MLLT10 MLXIP MMP21 MMP24 MOB4 MOGS MORF4L1 MORN1 MPDZ MPHOSPH9 MPND MPRIP MRM3 MROH7 MRPL55 MRPS22 MRPS28 MRPS7 MRTFA MS4A14 MS4A3 MS4A5 MS4A7 MS4A8 MSANTD3-TMEFF1 MSH5 MSI2 MT-CO2 MTARC1 MTCL3 MTDH MTHFR MTLN MTMR10 MTUS2 MUC12 MUC19 MUC2 MUC20 MUC22 MUC4 MUC5AC MUC5B MUCL1 MUCL3 MVB12A MYBBP1A MYCBPAP MYH2 MYL7 MYO1B MYO1E MYT1L NAB1 NADK2 NAGLU NAGPA NANOS1 NANP NARF NBAS NBPF11 NBPF19 NBPF26 NBPF4 NBPF6 NCAPG NCBP3 NCKAP1L NCOR2 NCSTN NDRG1 NDUFAF8 NDUFB2 NECTIN2 NECTIN3 NEK10 NEK3 NELFCD NELL2 NFE2L1 NFE2L2 NFIA NFKBIA NID2 NIFK NIPSNAP2 NKAIN1 NKAIN4 NKPD1 NLRC5 NLRP2 NLRP4 NLRP7 NME4 NOBOX NODAL NOL11 NOL3 NOL4L NOMO2 NOMO3 NONO NOTCH2NLB NOTCH2NLC NOTCH2NLR NOTUM NOVA2 NPAS1 NPAS3 NPIPA1 NPIPA2 NPIPA3 NPIPA5 NPIPA7 NPIPA8 NPIPA9 NPIPB11 NPIPB12 NPIPB13 NPIPB15 NPIPB2 NPIPB3 NPIPB4 NPIPB5 NPIPB6 NPIPB7 NPIPB8 NPIPB9 NPLOC4 NPRL3 NPY1R NPY4R2 NRIP3 NRM NRP1 NRXN1 NRXN2 NSMCE2 NT5C1B NT5C1B-RDH14 NT5C3A NUBP2 NUBPL NUCLEOLIN NUDT11 NUDT4 NUDT4B NUP107 NUP214 NUP50 NUP85 NUTM2B NUTM2F NUTM2G NVL NXF2 NXF2B NXPE3 NXT2 OAS1 OBSCN OCEL1 OCM2 OGG1 OGN OIP5 OLIG1 OMP OPALIN OPN1LW OPN1MW OPN1MW2 OPRPN OR10AG1 OR10G8 OR10H5 OR10Q1 OR11H1 OR11H12 OR13C2 OR2A1 OR2A42 OR2J2 OR2T3 OR2T34 OR2T8 OR2W3 OR4C3 OR4F16 OR4F21 OR4F29 OR4F3 OR4K17 OR51A2 OR52I2 OR52R1 OR5M3 OR5T2 OR6C75 OR7E24 OR8G5 OR8U9 ORC6 OSCP1 OTOA OTOGL P3R3URF-PIK3R3 PA2G4 PABIR3 PABPC1 PABPC1L PABPC3 PABPC4 PACRG PACRGL PAF1 PAGE2 PAGE2B PAGE5 PAMR1 PANK2 PAOX PAQR9 PARD3 PARL PARN PARP6 PARVB PATJ PBX3 PCDH1 PCDH11X PCDH15 PCDH7 PCDHA10 PCDHA12 PCDHA13 PCDHA7 PCDHB14 PCDHB5 PCDHB6 PCDHB9 PCDHGC4 PCK2 PCLO PCMT1 PCSK6 PDCD7 PDE11A PDE2A PDE4B PDE4D PDE6B PDE8B PDGFRA PDHA1 PDK1 PDK2 PDLIM4 PDXK PDXP PEBP4 PEG10 PELI2 PEX11B PGA3 PGA4 PGA5 PGAP1 PGAP6 PGM5 PGRMC2 PHC3 PHF1 PHF20 PHF21A PHF21B PHF3 PHF8 PHGR1 PHLDB3 PHOX2A PIAS2 PIEZO1 PIGG PIGQ PIGZ PIH1D1 PIK3CB PIM1 PIP5K1A PITHD1 PJA1 PJVK PKD1L1 PKP3 PLA2G1B PLA2G2A PLAAT5 PLAGL1 PLAUR PLCB1 PLCZ1 PLEC PLEKHA4 PLEKHM2 PLGLB1 PLGLB2 PLIN1 PLIN3 PLK1 PLK4 PLPBP PLPP5 PLSCR3 PLXNB3 PML PNCK PNISR PNLDC1 POGZ POLB POLD1 POLD4 POLG POLG2 POLR1B POLR1G POLR2A POLR2E POLR2F POLR2J POLR2J2 POLR2J3 POLR3K POM121C POMK POMT1 POPDC3 POU2AF3 POU2F3 PPA2 PPEF1 PPEF2 PPFIA1 PPFIA4 PPFIBP1 PPHLN1 PPM1F PPP1CC PPP1R12A PPP1R12C PPP1R14A PPP1R14B PPP1R7 PPP2CA PPP2R1A PPP2R5C PPP2R5D PPP3CC PPP3R1 PPP6R2 PPT2 PRAC2 PRAME PRAMEF13 PRAMEF25 PRAMEF4 PRAP1 PRC1 PRDX4 PRELID2 PRH1 PRICKLE2 PRICKLE4 PRIMA1 PRKCH PRKCZ PRMT5 PROCA1 PROCR PRODH PRODH2 PRORP PROS1 PROSER2 PROSER3 PRPH PRPS1 PRR14L PRR20A PRR20B PRR20C PRR20D PRR20E PRR23D1 PRR23D2 PRR36 PRR5-ARHGAP8 PRRC2B PRRC2C PRRT4 PRSS1 PRSS16 PRSS21 PRUNE2 PRX PRXL2C PRY PRY2 PSEN2 PSG4 PSG5 PSG6 PSG9 PSMB2 PSMB9 PSMC1 PSMC3IP PSMG2 PSORS1C1 PSTPIP1 PTAR1 PTBP1 PTCD1 PTCD2 PTEN PTER PTGES3L-AARSD1 PTGIR PTK6 PTPN9 PTPRQ PTPRZ1 PTRH1 PUM1 PUS7 PWP2 PXDC1 PXMP2 PYCR1 PYCR3 RAB11FIP4 RAB15 RAB30 RAB3IP RAB41 RAB6D RABAC1 RABEP1 RABEP2 RABL2A RACK1 RAD23B RAD51C RAD54L RAET1L RALGAPA1 RALGAPA2 RALGAPB RANBP17 RAP1GAP2 RASA4 RASA4B RASAL3 RB1CC1 RBBP8 RBFOX3 RBM25 RBM33 RBM41 RBMS3 RBMY1A1 RBMY1B RBMY1D RBMY1E RBMY1F RBPJ RCC1 RCN3 RDM1 REEP2 REG1B REPS1 RERE REX1BD REXO2 RFLNB RFPL4A RFPL4AL1 RFX2 RGL4 RGPD5 RGPD6 RGPD8 RGR RGS14 RGS22 RGS6 RHBDF2 RHCE RHOBTB3 RHOT1 RIMBP3 RIMBP3B RIMBP3C RIMS2 RIN3 RINL RLN2 RMDN2 RNASE9 RND1 RNF103-CHMP3 RNF111 RNF130 RNF215 RNF227 RNF31 RNF40 RNF8 RNPS1 RPA1 RPA3 RPEL1 RPL27A RPL29 RPL3 RPL30 RPL36A RPL36A-HNRNPH2 RPRD1B RPS15A RPS4Y1 RPS6KA1 RPS6KL1 RPUSD3 RRM2 RRP12 RSBN1L RSF1 RSPH10B RSPH14 RSPO2 RTEL1 RUFY1 RUMY1 RUMY2 RUSC1 RYR1 RYR3 SAA4 SACK1G SAMD15 SAP30BP SARAF SATB1 SAV1 SAXO6 SCAF11 SCAMP1 SCAND1 SCFD1 SCFD2 SCIN SCML1 SCYGR1 SCYGR3 SCYL2 SDC3 SDF2 SEC14L1 SEC14L6 SEC16A SEC23IP SEC31A SEL1L3 SELENOH SEMA4A SEMA6B SENP3 SENP5 SEPTIN11 SEPTIN5 SEPTIN7 SERHL2 SERPINA1 SERPINA9 SERPINB3 SERPINB4 SERPINB6 SERPINB8 SET SETD7 SETMAR SF1 SFXN2 SGMS1 SH3BGR SHARPIN SHBG SHF SHKBP1 SHLD1 SHOX2 SHPK SIAH2 SIGLEC12 SIGLEC9 SIPA1L3 SIRPB1 SIRPD SIRPG SIX5 SKOR1 SLC12A4 SLC13A3 SLC14A1 SLC16A2 SLC17A3 SLC19A3 SLC22A1 SLC22A7 SLC25A10 SLC25A27 SLC26A7 SLC27A5 SLC29A1 SLC2A14 SLC33A1 SLC35E1 SLC36A1 SLC36A2 SLC37A3 SLC3A2 SLC41A1 SLC43A2 SLC44A3 SLC4A1 SLC4A11 SLC4A2 SLC4A4 SLC5A10 SLC6A15 SLC6A16 SLC6A8 SLC6A9 SLC8A2 SLC9A5 SLC9D1 SLCO1B3 SLCO6A1 SLFN11 SLFN12L SLX1B SMAP2 SMARCA2 SMARCA4 SMARCAL1 SMC4 SMIM24 SMIM43 SMLR1 SMPD4 SMTN SMTNL2 SNAP23 SNAP47 SNED1 SNRPC SNUPN SNURF SNX1 SNX31 SON SP8 SPACA3 SPACA6 SPACA7 SPAG11A SPAG11B SPAG5 SPANXA1 SPANXA2 SPANXB1 SPANXC SPANXD SPAST SPATA7 SPDL1 SPDYE11 SPDYE13 SPDYE14 SPDYE15 SPDYE17 SPDYE2 SPDYE2B SPDYE3 SPDYE4 SPDYE8 SPDYE9 SPECC1 SPEG SPIB SPIC SPICE1 SPIN2A SPIN2B SPINK13 SPINT2 SPIRE1 SPOCD1 SPPL3 SPRED2 SPRED3 SPTLC3 SRGAP2B SRGAP2C SRRM3 SSH1 SSH3 SSU72L1 SSU72L2 SSU72L4 SSU72L5 SSX4 SSX4B ST20-MTHFS ST3GAL4 ST7 STAR STARD10 STARD9 STAT3 STAT5A STAT6 STH STK11IP STK32C STON1 STON2 STPG2 STRA6 STRC STT3A STUB1 STX10 STX18 STX3 STX5 STX6 SULT1A1 SULT1A3 SULT1A4 SUMO4 SUSD4 SYCE1L SYN1 SYNE1 SYNGAP1 SYT5 TAB2 TACC2 TAF15 TAF2 TAOK3 TARM1 TAS2R1 TAS2R45 TBC1D19 TBC1D3 TBC1D3C TBC1D3D TBC1D3E TBC1D3F TBC1D3G TBC1D3H TBC1D3I TBC1D3K TBC1D3L TBC1D9B TBCC TBCE TBCEL TBCEL-TECTA TBL1XR1 TBL1Y TBP TC2N TCEANC2 TCF3 TCF7 TCF7L2 TCOF1 TCP10L TCP11X1 TDG TDP1 TDRD12 TEAD2 TEDC2 TEKT1 TENM3 TENT5A TERF2 TESPA1 TEX13C TEX55 TFPI2 TGM1 THAP10 THOC3 THOC5 THPO THTPA THUMPD2 TIGAR TIMM21 TIMM44 TIMM50 TIMP2 TINCR TIPE3 TLCD3B TLCD4-RWDD3 TLE7 TLR3 TLR6 TLX1 TM4SF1 TM4SF19 TM7SF2 TMBIM1 TMEM132A TMEM161A TMEM168 TMEM176A TMEM179 TMEM185A TMEM191C TMEM201 TMEM202 TMEM220 TMEM245 TMEM254 TMEM272 TMEM52 TMEM59L TMEM63A TMEM64 TMEM87B TMIGD3 TMPPE TNFAIP2 TNFRSF10A TNFRSF18 TNFRSF8 TNFSF11 TNFSF13 TNKS TNNI3K TNRC18 TNS4 TNXB TOGARAM2 TOM1L1 TONSL TOP6BL TOR1AIP1 TOR1B TP53 TP53BP1 TP53BP2 TP53I11 TP53I13 TP53I3 TP53TG3 TP53TG3B TP53TG3C TP53TG3D TP53TG3E TP53TG3F TPM2 TPM4 TPSAB1 TRAF3 TRAF3IP2 TRHDE TRIM11 TRIM15 TRIM21 TRIM22 TRIM27 TRIM28 TRIM43 TRIM43B TRIM51 TRIM6-TRIM34 TRIM64 TRIM64B TRIM65 TRIM68 TRIO TRIP4 TRIP6 TRMT61A TRNP1 TSC2 TSC22D2 TSEN54 TSLIG3B TSNAXIP1 TSPAN4 TSPOAP1 TSPY1 TSPY10 TSPY2 TSPY3 TSPY4 TSPY8 TSPY9 TSSK3 TTC13 TTC17 TTC22 TTC23 TTF2 TTI1 TTLL13 TTN TTYH2 TUBA3D TUBA3E TUBA8 TUBB3 TUBB4B TUBD1 TUBGCP2 TUBGCP6 TUFM TUT1 TVP23B TVP23C TYMS TYW3 UBALD2 UBAP2 UBAP2L UBE2Q2 UBE2U UBE2W UBE2Z UCHL3 UGT1A10 UGT1A7 UGT1A8 UGT2B17 UGT2B28 UGT2B7 ULBP2 ULK1 UNC5C UPF3B UPRT UQCR11 URGCP-MRPS24 USB1 USF1 USP17L1 USP17L10 USP17L11 USP17L12 USP17L13 USP17L15 USP17L17 USP17L18 USP17L19 USP17L2 USP17L20 USP17L21 USP17L22 USP17L23 USP17L24 USP17L25 USP17L26 USP17L27 USP17L28 USP17L29 USP17L3 USP17L30 USP17L4 USP17L5 USP17L7 USP17L8 USP22 USP32 USP35 USP42 USP45 VAMP2 VAV3 VCX VCX2 VCX3A VCX3B VEGFA VHLL VIT VPS33A VPS35L VPS45 VPS50 VPS51 VSTM1 VTI1B VWA3B WASHC2A WASHC2C WASHC4 WDR13 WDR17 WDR26 WDR33 WDR81 WDR83 WDR87 WDR88 WFDC2 WFDC3 WFS1 WIF1 WIPF2 WIZ WNK2 WNK4 XAGE1A XAGE1B XPNPEP1 YAP1 YEATS2 YIF1A YLPM1 YWHAE YY1 ZBTB17 ZBTB3 ZBTB6 ZC3H12A ZC3H13 ZC3H14 ZC3H18 ZC3H4 ZCCHC14 ZCCHC4 ZDHHC11 ZFHX3 ZFP36L1 ZFP41 ZFP64 ZFYVE1 ZHX1 ZHX1-C8orf76 ZHX3 ZIM2 ZNF101 ZNF107 ZNF112 ZNF133 ZNF136 ZNF138 ZNF140 ZNF143 ZNF19 ZNF207 ZNF208 ZNF211 ZNF223 ZNF229 ZNF23 ZNF253 ZNF254 ZNF257 ZNF263 ZNF28 ZNF280D ZNF296 ZNF317 ZNF324 ZNF33A ZNF33B ZNF347 ZNF385C ZNF415 ZNF417 ZNF418 ZNF429 ZNF43 ZNF430 ZNF433 ZNF439 ZNF440 ZNF442 ZNF462 ZNF480 ZNF492 ZNF497 ZNF500 ZNF516 ZNF525 ZNF528 ZNF541 ZNF546 ZNF548 ZNF552 ZNF559 ZNF566 ZNF568 ZNF595 ZNF626 ZNF675 ZNF682 ZNF688 ZNF696 ZNF701 ZNF705A ZNF705B ZNF705D ZNF705G ZNF707 ZNF710 ZNF714 ZNF717 ZNF724 ZNF730 ZNF737 ZNF746 ZNF749 ZNF761 ZNF763 ZNF765 ZNF768 ZNF776 ZNF780A ZNF813 ZNF816-ZNF321P ZNF823 ZNF827 ZNF839 ZNF841 ZNF844 ZNF85 ZNF862 ZNF883 ZNF888 ZNF91 ZNF92 ZNF98 ZNG1A ZNG1E ZNG1F ZNRF1 ZP3 ZPBP ZSCAN18 ZSCAN26 ZSCAN30 ZSCAN31 ZSCAN32 ZSCAN5A ZYX

Column: 12863_2022_1075_MOESM3_ESM.xlsx-category_2-Unnamed_3
Genes (23): ACSL6 AURKC BCL2L10 BUD23 CDH23 CHD5 CPAMD8 CYTH1 ENOSF1 FRMD4A GFPT2 GPSM2 HYI KIRREL1 KLHL14 LSS NOVA2 SDC3 SLC25A10 SOD2 TMEM201 TNFAIP2 TSEN54

Column: 12863_2022_1075_MOESM3_ESM.xlsx-category_3-Unnamed_4
Genes (85): ABHD3 ADCY3 ALAS2 AMOT ANKRD17 APTX ATOX1 C8orf33 CBR4 CCAR1 CES4A CHMP2B CLEC2D CNTNAP3B COMMD1 CPSF1 DGKQ DISP1 DNAI1 DNAJA4 ECHDC3 ENTREP1 FAM50A FAM90A1 FAM90A10 FAM90A14 FAM90A16 FAM90A17 FAM90A18 FAM90A19 FAM90A22 FAM90A23 FAM90A7 FAM90A8 FAM90A9 FTSJ3 GFPT2 GRP HAGHL HSPG2 KRT10 KRTAP10-1 KRTAP10-10 KRTAP10-3 MALRD1 MFAP3L MIA3 NAT1 NFE2L1 NOTUM NUDT11 PABPC1L2A PAOX PCSK6 PDXK PELI2 PGAP6 PHLDA2 PLA2G2A PLEC PNLDC1 RAB11FIP4 RAET1G RAP1GAP2 RBPJ RFLNB RMDN2 SCYGR1 SHOX2 SLC12A4 SLC36A1 SLC66A3 SLIT2 SPDL1 SPDYE4 STAR STX3 TAFAZZIN TBC1D9B TOM1L1 TZMP1 UBXN2A ULK1 WNK2 ZNF827

Column: 12863_2022_1075_MOESM3_ESM.xlsx-category_4-Unnamed_4
Genes (47): ADSS1 AS3MT ASPSCR1 BAG1 BTBD2 COL4A2 CRY2 CTDSPL DNAJC7 EIF4A3 FAM50A FMR1NB GIMAP1 GIMAP1-GIMAP5 GIPR GOLGA6L22 HMGN1 ICOSLG INAFM1 KRTAP22-1 L3MBTL1 LMF1 LOC102723996 MKI67 MPND NAA16 NHP2 NME4 NODAL NPRL3 PDE4D PLXNB3 POLR1B PPP1CC PSEN2 RFLNB RPA4 SCPEP1 SMTNL2 TENT5A TONSL TP53 TP53I3 TTYH2 TYMS UBE2Q2 YY2

Column: 12863_2022_Article_1075.nxml--Gene_Symbol
Caption: In 15,**2**  Example of human genes (represented by gene symbol), which contain human-specific TRsPHF8PLECPPP1CCPPP1R14APRIMA1PTBP1REG1BRYR1RYR3SCINSERHL2SERPINB6SIPA1L3SLC25A27SLC4A1SLC6A8SLIT2SPEGSYN1SYNGAP1TCF3TMEM132ATMEM59LTRNP1TTNZFHX3
Genes (27): ACSL6 ADAM22 ADSS1 AKAP7 ARHGAP42 ASIC1 ASRGL1 ATXN10 C19orf12 CACNA1A CACNA1F CACNA1G CAPNS2 CDK16 CELF4 CELF6 CEP55 CERCAM CKB CLIP2 COL3A1 COPRS CRIPT CROCC DAO DCTN2 JHY

Column: 12863_2022_Article_1075.nxml--Gene_Symbol_1
Genes (27): DMPK DOK6 EFHC1 EIF3K EIF5AL1 ELMO1 EPB41L4B EXTL3 FMNL3 FOXK1 FOXP1 GABRB2 GDF11 GSK3A GSTM2 HCN2 HDAC4 HDAC8 HRC INPP5K ITSN1 KCNA2 KCNC1 KIAA1191 KRT10 RFLNB TUBB3

Column: 12863_2022_Article_1075.nxml--Gene_Symbol_2
Genes (27): KRT23 KRT73 KRT8 L3MBTL1 LCAT LMNA MBNL1 MPRIP MTDH MYH2 NEK3 NOL3 OBSCN OLIG1 PAMR1 PANK2 PCDH7 PCDHA10 PCDHA12 PCDHA13 PCDHA7 PCDHB14 PCDHB5 PCDHB6 PCDHB9 PCDHGC4 PDLIM4

Column: 12863_2022_Article_1075.nxml--Gene_Symbol_3
Genes (26): PHF8 PLEC PPP1CC PPP1R14A PRIMA1 PTBP1 REG1B RYR1 RYR3 SCIN SERHL2 SERPINB6 SIPA1L3 SLC25A27 SLC4A1 SLC6A8 SLIT2 SPEG SYN1 SYNGAP1 TCF3 TMEM132A TMEM59L TRNP1 TTN ZFHX3
